Paper: PMC10787830
Gene lists read by software from the paper's tables and supplementary files (Rummagene). Names were converted to human gene symbols, whatever the organism studied; row order is not kept.

Column: 41419_2024_6420_MOESM2_ESM.xlsx-Table_S1-Table_S1_List_of_proteins_underrepresented_in_the_entotic_fraction
Genes (139): PGRMC2, SLC7A5, RPL4, AGPS, DYNC1H1, PDS5B, TJP1, PRMT5, STAU1, TM9SF2, CPSF6, DNM2, SNRNP70, CPD, HSD17B4, TAGLN, TPT1, MOGS, DLAT, MAP4K4, EIF4A3, MTA2, HSD17B11, PRPF19, SRRM2, LMNB1, GNAI3, ATP6V1B2, PABPC1, AP1G1, FLII, CAPRIN1, NNT, RAB14, RPN2, IQGAP2, FLNC, EIF4E, RPS6, PDHB, PRMT1, RFC1, CD63, DDX21, NUP210, PCYT2, TIMM44, CHMP4B, UTRN, SRP68, ATP2A2, ACBD3, ALDH18A1, PRKDC, DDX46, RANBP3, NUP205, DNAJB11, DHX15, PPAT, MYBBP1A, LMNB2, SNRNP200, PUF60, DHX30, SF3B3, GORASP2, SF3B1, SUPT16H, SARS2, ACO2, AP2M1, ATP2B1, SEPTIN11, KARS1, PROM1, NUP153, ARFGAP2, BZW2, RBBP4, PDS5A, SPATS2L, SERPINA1, PACSIN3, CKB, CLTC, EIF3M, ACSL3, FKBP4, EPS8L2, EIF3I, HADHA, OGDH, DDX39A, FBL, LAMC1, ACOX1, ATAD3A, RBM14, CEMIP2, RER1, CTPS1, ANLN, NSUN2, LONP1, IMMT, TOR1AIP1, CSRP1, ALDH1B1, NCEH1, RPN1, NUP93, SUCLG1, NUP155, DKC1, VAPB, DDX39B, CTNNB1, ABHD10, ADD1, RPS2, SCAMP3, PAFAH1B1, MMUT, EIF4G1, FXR1, DDOST, RPL3, PRPF8, EIF5B, PAK2, CTNNA1, PYCR2, SMTN, DSP, HAT1, ABCD3, RBM39, PABPN1

Column: 41419_2024_6420_MOESM3_ESM.xlsx-Table_S2-Table_S2_List_of_proteins_overrepresented_in_the_entotic_fraction
Genes (54): ILF2, PDIA6, ANXA4, P4HB, MDH1, H4C1, PRDX2, RPLP0, AIMP2, TAGLN2, GLO1, IDH1, QPRT, PSMB6, ALDH1A1, RPS25, DTYMK, SRP14, TUBB3, ACTN1, LAMP1, RALY, PEBP1, PSMA2, PSMB5, ARPC4-TTLL3, ANP32A, CLIC1, MARCKS, EIF4B, CD2AP, PPIA, RPS7, RPS11, PLIN2, HSPA5, PARK7, PFN1, RPS19, PSMA6, LMAN2, TUBB, APRT, IGF2BP1, TALDO1, RPS5, ANP32B, PAICS, DECR1, PSMA1, PLD3, RPS13, CFL1, RAN
